Paper: PMC10042735
Source: Rummagene, which extracts columns of genes from supplementary tables. Genes are given as human symbols even where the study used another organism, and not in the table's order.

Column: 43018_2023_522_MOESM3_ESM.xlsx-Tab_4_KAT8-TurboID-Unnamed_2
Caption: by T cells has been demonstrated to be a profound modifier of the tumor microenvironment**1**  Supplementary Tables 1–8
Genes (1899): NOC4L, TECR, MIS18BP1, RMP64, STRAP, TRRAP, RNF40, PATZ1, UBE2Z, MYH9, MYO1C, REST, SIN3A, PHF8, SMURF2, PSMD11, RPEL1, ZCCHC24, RPL18, BCORL1, SPTY2D1, CCDC71L, PARP14, WDR82, SSRP1, EIF4E, FBXO11, SHCBP1, POM121C, RIF1, BYSL, CHERP, ATAD1, EFHD2, DDX54, SCO2, RPS2, N4BP2L2, CENPP, ZNF644, XAB2, SPEN, RCOR1, KPRP, NEK6, HARS2, STAU2, SUPT20H, C1orf35, BRD2, ZCCHC7, SMC4, HADHA, STAG1, MBLAC2, WDR74, PPAN-P2RY11, RBM15, RHOT2, VEZF1, MSL3, RPL15, RNF113A, GPANK1, NCLN, GTF2E2, ETV6, ATP6V1A, ZC3H4, NELFA, ACACA, PPHLN1, RNH1, RPS3, RPL13A, BRMS1, NUP88, TCP1, AFAP1L1, EIF3J, TEAD2, TUBB6, KDM3A, DNAJB6, ANTKMT, RCN1, BEND3, SNAI1, NGDN, RBM14, DDX1, TRIP13, PCBP1, HNRNPA2B1, SURF1, AATF, CHD7, XIAP, TADA1, KIN, PDS5A, RPS16, MCCC2, SEC63, NPM1, GON4L, DNAJB12, SIN3B, ZC3HAV1, RNASEH2B, KBTBD4, TIMM50, TAF5L, SOX10, PSMD3, MAP4K4, ZNF518B, PUM3, TRIM44, CCDC59, RBM26, COQ8B, RTRAF, XXYLT1, MYOF, TUBA1B, NSA2, NSD3, ZNF598, MAK16, TPX2, CLTC, ANXA1, ZCCHC3, RAD51, RPL27A, MRPL15, SEPTIN7, HNRNPD, PEX3, ZC3H13, FOSB, TFAP4, WTAP, CENPF, MCU, DIDO1, DNAJA3, CPSF2, NUP153, CCT2, NFIA, WAPL, ACTN1, H1-3, MPG, B3GNT6, PBRM1, YES1, MCM6, IGF2BP2, MED8, HIC2, LETM1, RPL7A, ZNF362, NRF1, QRICH1, CCT5, PHF19, SEC62, RTCB, RANGAP1, DCLRE1A, H1-5, GATAD2A, SFXN2, EEF1D, SLC7A6, ZNF121, ZNF837, MSL1, ZFP28, PSMD13, ARHGEF1, MORF4L1, U2SURP, RSBN1L, G3BP2, UBE3C, TAF5, SRPRA, FLOT1, PLRG1, HAUS6, CNOT12, HNRNPA3, KRR1, MCL1, BRD7, GCDH, SPTLC1, PTPN1, ATP1B3, LY6K, ZMYM4, SLC16A7, C19orf47, GAPDH, SCAF4, FNDC3B, ILF3, MRPL38, RBM10, POLE2, IRF1, VIM, RACGAP1, HHEX, LIN9, HSD17B11, KDM2A, PDLIM4, WDR36, ZC3H11A, TCF20, EIF2AK2, PYCR1, SF3A1, CACUL1, MAP4, RALY, NONO, TUBB, TSPO, ZNF106, WDR43, ZBTB12, EHD1, SEC13, ECHDC1, PRPF31, NME7, FAM169A, ASH1L, LARP4B, UTP18, HAX1, RBM7, PRPF19, UBTF, EPC2, MTHFD1L, GPALPP1, ZFR, FOSL1, TMED7, PAICS, WIZ, YME1L1, EIF3E, ATAD3B, DYNC1I2, ZNF507, SCML2, CUL4A, VPS72, MSH2, IGBP1, UBN2, ECT2, CTBP2, PKM, ENO1, SPAG7, PRKDC, HNRNPK, ANXA2, MYSM1, TIPRL, KDM1B, SBSN, TOB2, ZNF217, CUX1, GATAD1, PHRF1, SETD5, STK35, JUNB, PRDX4, CKAP4, SRRM1, MRPL4, CENPQ, HNRNPH3, DNAJC9, MIS18A, ADRM1, NOL7, ABCF2, RECQL, TIMM29, AP2A2, XRCC5, AFG2A, PLAUR, TMEM165, BABAM2, NUP42, CDK6, MRPL39, ATP6AP2, RPL7, BAIAP2L1, KANSL1, KIF20A, ATF7, RFC4, AP2A1, AMOTL1, SIX5, HJURP, PHF20L1, UHRF2, SLX9, MRPS35, SETD2, ZMYND8, MTX1, PSMD8, USP7, ZNF174, ZMYM1, FASTKD3, KRT74, KIAA1217, DNAJC17, HNRNPF, BICRA, CYB5R3, ABRAXAS2, HSP90AB1, CCAR1, RPUSD3, ZKSCAN1, MED23, ICE1, AFAP1, PRP4K, RAB12, PDHA1, GCC2, CLASRP, RCN2, PARN, MTA1, LDLR, BAP1, SPTBN1, NSMCE2, CDCA7L, RBM23, SLC25A5, DPF1, GLYR1, TUBG1, ANLN, CRNKL1, LMAN2, CABIN1, RAN, FLNA, SRP68, INTS14, L3MBTL3, FRMD4A, ZNF316, KARS1, SRRT, SNAPC3, POLR1A, CDKN2AIP, SDHB, HNRNPC, CBX4, ATXN2L, SCRIB, YJU2, LUC7L3, MAD2L2, CDC20, C9orf78, KRT80, NXF1, E2F3, EMSY, KHSRP, NUP133, DCTN1, NEDD8-MDP1, DMAP1, PCGF6, CIAPIN1, BCS1L, KAT7, RPF1, CTNND1, DDX52, KRT1, PPP4C, ZNHIT6, MTHFD2, PRDX6, SLC25A11, TTC14, CKAP2, SMN1, POLR1E, RTF1, GTF2E1, SENP1, RBFOX1, NUMA1, SMC5, CDC73, M6PR, KMT2A, UIMC1, ZNF280C, POLD1, MED12, RPL28, CHAMP1, HNRNPL, LDHA, SLC25A10, MEF2D, ANGEL2, RAD50, ICAM1, DPF2, DNTTIP2, PURA, NFIB, ACTR3, NIFK, NCAPD3, DDOST, HAT1, MPRIP, TBP, ICE2, RNPC3, EBNA1BP2, PCCA, KDM5C, XRCC3, ERAL1, RANBP2, PUM2, ERBIN, DDX28, DNAJA2, PTCD3, ATAD2, MRPL10, AHNAK, ZFHX3, KANK2, PDLIM7, RDH14, RPS26, NCBP3, WDR3, BMS1, PINX1, ING3, ZNF687, LRPPRC, CENPN, SNIP1, TRPS1, MTCH1, NUP37, GEMIN2, HUWE1, PHF21A, TAF3, MYBL2, CTDSPL2, SEPTIN2, KPNA3, KDM6A, SMTN, MRPS22, RAE1, BBX, TSLIG3B, WDR83, ANAPC7, CDK13, TXN, RPS4X, TUFM, PPP1CC, FAM50A, DDX5, DDX41, CELF1, CPSF4, CDC27, PDCD11, THRAP3, CANX, TFDP1, THOC6, PIGK, POLR1C, PPP1CA, LMNB2, TRIM41, ZBTB35, HDAC3, FAF2, NUFIP1, SLC7A5, PAPOLG, ATP5F1B, MLLT1, DIMT1, ZNF24, GET3, PRPF6, UCHL5, CDK2, ZRANB2, PMS1, GATA2, NT5C3A, USP10, ZCRB1, NOL6, WDR33, ABCF3, FBXL12, PHC2, SF3B2, GFPT1, LUZP1, CTCF, ARID5B, PSIP1, RSU1, DNAJA1, DHX35, PHF3, ARID2, CSNK2A1, MTA2, HDGFL2, CEP350, RPA1, ADNP, KRT8, NUP160, SUPT7L, ZNF318, NCOA6, RACK1, CYC1, RNASEH2A, ITPRID2, POM121, NCAPH2, NNMT, EIF3G, RBM27, METTL17, GNA11, THOC2, BRD3, LONP1, NUP214, DDB1, EXOSC10, TCERG1, POGZ, EHD2, PSME3, POLR2B, SLFN11, ACOT8, SETDB1, TEAD1, ZNF888, COPS5, PAXBP1, EPS8, BRD4, HCCS, DVL2, DDX27, KHDRBS1, ECSIT, NDUFV1, TERF2, MRPS31, SLC25A25, NDUFS8, CCDC71, NFIC, RSL1D1, GTF3C1, DIAPH1, RCC2, URB1, YWHAQ, KTN1, ACTN4, HSPA14, PUM1, TLK2, EXOSC7, MSANTD3, CHD6, DHODH, TCF12, RPL23, NUP205, FSAF1, SGO1, CSNK2A2, XRCC6, TCOF1, PABPN1, MBNL1, NDUFA10, TMED4, DDX39A, CBX6, ATRX, SLC25A33, ATXN2, SCAF8, INTS8, DDX56, FAM20B, NDUFS3, ARB2A, XPO1, UPF1, RRP15, NUP62, SEPTIN10, TAF1C, IGF2BP3, DEK, ATP1B1, MTBP, NUP58, OIP5, NUBP2, BNIP3, CFDP1, HEATR1, SYNE3, KATNA1, SDAD1, ZNF827, STRN, CHCHD3, CALU, KAT2A, AGFG1, PHIP, SEC31A, CBX8, STAT3, PES1, PRPF38B, LOXL4, DNAJC11, KPNA1, DTX3L, SAP30, MBTD1, LIN54, NOL9, MYO1E, RBM12B, KDM3B, AKR1C1, SETD1A, PSMA1, NDUFS2, UBAP2L, BAZ2A, SMARCC2, MRPL16, MECOM, G3BP1, LENG1, CXXC1, SEC61A1, NUMB, ERCC5, CWC22, CMTR1, TAF6, NOL10, PCF11, TUSC3, GLIS3, MRGBP, ZCCHC8, DHX15, ACOT9, PHF6, STX10, KDM5A, GLT8D1, SUPT6H, EHMT2, ZNF568, SLTM, CACYBP, TADA2A, TRIM33, PCGF1, MRPL44, FOXP4, KRT10, NUP85, TRIP12, SAMM50, PGLS, RPS23, LRIF1, PDLIM1, DECR2, CDK11B, TJP1, SMCHD1, DROSHA, ZNF3, RPRD2, DNMT1, SNRPD1, HADHB, SAE1, TRIM38, YY1, SRP54, EFTUD2, PDE1C, GNB1, DCAF13, BOD1L1, HSPA9, REXO4, WRNIP1, SQSTM1, FOXR2, NCAPG, PSMC6, SMARCD1, ABCF1, NEMP1, RFC1, NOSIP, POLR2A, MRPS5, RBBP6, DDX46, ZNF574, RPS8, MRM2, ACAD9, COPB1, HELZ, UTP3, ERLIN2, PHF20, MTCH2, AP2B1, ASPH, S100PBP, JADE3, SMARCAD1, YTHDC1, KANSL3, HSPA5, STARD3NL, NOL11, NSMCE3, RPN1, PHF10, RBM22, TADA3, AHSA1, DLST, NELFB, CCT8, RBMX, POLR1F, NOP56, CHD4, THOC5, CHD1, RPS9, ABCE1, COPB2, SMPD4, IMMT, TENT4B, SLC25A22, TIMMDC1, CIZ1, HRNR, AP3M1, CLTA, BNC2, CHD1L, RUNX3, ZNF346, MED27, GTF2F2, TAF9, SLC3A2, HOXB9, RAB13, GTF3C2, TRUB2, AP3B1, ZBTB10, ATP13A1, RTN4, BRCC3, RRP9, COPA, CAVIN3, DDX42, TASOR, C18orf21, GPKOW, SUPT16H, HSD17B4, MCRS1, TBL3, FLOT2, BAZ1A, TOX4, POLR3G, SERPINE2, ZNF90, VCP, NOM1, RAD21, PHF2, MORC2, RPS14, CLINT1, SLC25A36, UTP20, PSMD14, RNPS1, SAMD9, ZSCAN25, CCNA2, RSBN1, TGIF1, ATAD5, KRT6B, MGME1, JMJD1C, ZBTB11, KDM2B, CD70, VDAC2, KMT2D, U2AF2, CSNK1G1, ILF2, TOR4A, NEB, EHMT1, ZNF512B, GZF1, COMMD3-BMI1, RBM28, EIF3I, MED1, CHD2, SUCLG2, DGCR8, NBPF26, DNAJB14, STT3A, GTF2H3, KAT5, MTREX, PON2, RBM4B, SCAF11, MBD3, CDYL2, FBXO38, ZC3HC1, TRERF1, RNF41, EME1, NELFE, SSR1, FOXK2, TARDBP, SF3A2, TBL1X, HDAC2, EIF3CL, MYBBP1A, IMP4, GET4, ZNF512, AKAP8, RBM41, DYNC1H1, PPM1F, WDR26, HSPA8, PLEC, DRG1, RPL34, KRT14, MUL1, MEOX2, EEF1G, BPTF, SMARCD3, HELLS, NKX3-1, CYB5R1, TCEA1, EPRS1, FLG2, GALNT2, RPS11, TARS1, ZMYM3, RNF169, RCL1, CHD9, ECPAS, SLC4A1AP, HIRA, CSNK2B, TNRC18, NUP188, CCNB1, SFSWAP, GNAQ, PSMC3, ALDH3B1, NR2F1, ABT1, MYG1, KIF22, HLA-E, CAPN5, CWF19L2, POGK, ZNF326, MLEC, PARP9, SUPT3H, HSP90AA1, HNRNPDL, MAD1L1, PAF1, NCOR2, DDX19A, SNRNP200, ZFHX4, GABPA, KIF2A, UTP23, DNAJC25, CUL4B, UQCRC2, TUBGCP3, RBPMS, CTNNB1, METAP2, GTF3C3, USP3, PSMC2, TOP1, SNTB2, PC, FYTTD1, TTF1, PHB1, NOCT, RHOT1, CCDC77, ALDH1A2, THAP4, PCNA, TKT, OAF, ETFA, HAUS2, SLX4, RPS3A, LGALS8, SMARCA1, GTF3C5, B3GALT6, SAGE1, CHTF18, CEP170, PHGDH, RFC3, PPIL4, UCK2, PSMB3, ZDBF2, KRT17, PYCR2, LRRC59, CSE1L, PAXIP1, WDR5, TMED9, PSMA6, YEATS2, HNRNPA1, MBD4, RELA, RNF2, RPP38, SLX1A, RPL7L1, AKAP17A, MNAT1, EMD, NUFIP2, RAVER1, SPTAN1, PPIL2, OBI1, DDX24, ZKSCAN8, NOL8, PCBP4, NIPBL, KMT2B, NSMCE1, GEMIN8, HARS1, MAT2A, ALKBH5, CDC37, FUBP1, TSNAX, FEN1, SENP7, SRFBP1, FOXRED1, VASP, CKAP5, RBM4, CCDC86, PNKP, KRT77, GCN1, TBCB, RPIA, ZNF777, TMEM201, HDLBP, EIF4G1, CCDC47, MSI1, SF1, RFC2, TDP2, ZNF280D, BCAS2, RBM34, SCO1, RNF20, PNMA8A, ZMYM2, HSPD1, ERGIC3, CEBPB, HNRNPU, SRSF7, RPL14, TICRR, KDM1A, DHX30, ZNF518A, LENG8, CSTF1, FAM120A, LIN37, NFRKB, GTF2F1, C3orf38, DCUN1D5, NUDT5, SAP130, NOP58, GNL3, THAP11, PTPN2, RELL1, BDH1, KNOP1, KIF20B, DLX2, VRK2, MCUR1, MAP1B, PSMC4, INTS7, GNB4, COPG1, PFKP, RAB20, ZNF597, SOX5, ZBTB7A, ANKRD11, AHCTF1, BRIX1, ALYREF, FLYWCH1, MUS81, SMARCB1, GAR1, YLPM1, NOMO1, LUC7L2, RPL10, COIL, TTF2, YEATS4, TWF2, BRMS1L, CNOT1, KPNA4, DDX18, LMNB1, TOR1AIP2, MYO6, AGK, MTA3, ZBED4, CMSS1, GTF3C4, CEBPZ, LGALS3BP, DCAF7, USP36, NUP155, DDX50, FNBP4, RAD18, ERCC1, ESF1, WARS1, RBM15B, KNL1, CHTOP, CHAF1A, ESYT1, PPP3CB, HSF1, NUDC, INTS3, WDR55, SSR4, SKP2, YTHDF3, GLG1, WWTR1, CHST14, ITGA6, RGPD3, AFG2B, GIGYF2, ZGPAT, LEMD2, MTG1, EIF3B, PRDM10, RCC1, ZNF609, ZNF317, PLP1, NACC1, KIF18B, EPHA2, WASHC2C, PGAM1, CSDE1, FOSL2, IDH3B, GNAI3, VIRMA, ARCN1, TAF6L, ZNF808, ZEB2, TOMM40, ZNF200, BPNT1, ALDH1A3, ACIN1, SPARC, SCCPDH, PML, MPHOSPH10, MRPS9, FTSJ3, KRT6A, SNRNP48, MRPS7, IL13RA2, LEMD3, MRTO4, LIG3, FIP1L1, SPC24, BUB3, EIF2S2, MCCC1, MECP2, DSP, RPL8, CNP, FANCD2, MKI67, SMU1, HBB, KIAA1671, CHD3, MRPS27, PYCR3, DEPDC7, LAMB1, HNRNPM, TPR, QKI, LCOR, SUCLG1, KPLCE, SRCAP, RLF, ZBED6, LDHB, VDAC1, LMTK2, ADAR, HMCES, POP1, NCOR1, INTS6, DDX20, TSR3, TUBB3, ZNF281, PRKAG1, ELK3, DKC1, CHD8, RBBP4, ZNF207, LRRC42, ARID1B, ILK, RBMXL1, SPATS2L, MBP, NKRF, RPRD1B, STOM, MYO19, STEEP1, KANSL2, FOXK1, ZNF384, HSP90B1, RRS1, RPP30, RARS1, HNRNPH2, SUGP1, PPT1, ATXN7, INTS12, STOML2, EIF2S1, TASOR2, BRIP1, NACA, ZNF66, RMND1, BAZ2B, PPP1CB, STRN3, MED13L, QSER1, OSBPL3, NLE1, DLX1, SNRNP40, YWHAZ, KRT16, EXOSC4, JUND, RBBP7, SMARCD2, DNM2, EPB41L2, CCN1, ZNF546, GATAD2B, RBMX2, ABRAXAS1, UTP11, IWS1, MAP7D1, GTF2B, RBM19, SLC25A14, PIAS2, VAPA, SP140, HSDL2, PRPF40A, PRPF38A, ZFX, GTPBP6, EIF4A3, SCNM1, SUZ12, TOP2B, SUN1, PSME3IP1, LYPLA2, PPTC7, PLOD1, EIF3F, RASAL2, ZNF561, SFXN4, TOP2A, ZC3H14, PEX16, RIOX1, LMO7, ISG20L2, CSNK1A1, ISY1, MPHOSPH8, CCDC51, FLNB, ZFC3H1, IFI16, SNAPC4, CDC23, CIRSR, ZNF655, TMPO, RMDN3, ELOA, PIAS1, RPAP3, CORO1B, POLDIP2, GNAI2, TIAL1, MLST8, TUBA1C, RSRC2, POLR2C, CLP1, NUP107, CHD5, ARHGEF2, PDCD7, TMED1, PUF60, CSTF2, ELAVL1, NSUN3, LDB1, ARID4B, HSPB1, TUBB4B, SAFB2, LCLAT1, ZBTB40, ACTR1A, KLF10, SUPT5H, TAMM41, CPSF7, NSD1, BIVM-ERCC5, HSD17B12, CDK17, OGT, BABAM1, YWHAB, CDK12, OXA1L, SEPTIN11, COPS6, AFF4, RFX1, SMCR8, MCM7, U2AF1, DDX31, BCKDHB, KIF23, PRDM2, HSPA1B, RPL13, CENPC, DSG1, CNOT8, MED15, DUSP11, RPL24, MRPS34, TOPORS, THOC1, DARS1, NUCLEOLIN, RABL3, GPATCH8, H4C11, EP300, FOXP1, HP1BP3, HSF2, BRCA1, MRPS2, ELF2, TAF7, ZNF516, NFIL3, FNDC3A, SMC6, RPL11, JUP, CWC25, ANAPC5, TSG101, MGA, ZNF850, FARSA, PRR12, SNW1, ZNF592, TEAD4, CSTA, CRYBG1, JUN, TFRC, KRT78, ORC2, SUGP2, RPS27A, PHB2, ZNF189, TP53BP1, FASN, GMEB2, CENPH, PISD, SAMHD1, EXOSC6, RPL10A, ATP1A1, NSUN4, TRNAU1AP, ATAD3A, MRE11, MCM2, TAF15, ARID1A, BCLAF1, ETF1, INTS15, NPAT, MYO1B, PNO1, CEMIP2, SART1, PRDM15, P3H4, TOP3A, ACTL6A, CPSF6, P4HA1, FBL, BRPF1, MCM10, CAVIN1, DNAJC13, GTF2H4, TCAF1, EIF6, MIDEAS, WDR18, INTS13, RUVBL2, VDAC3, ZNF638, ORC5, GTF2I, EFR3A, MISP, RRBP1, EXOSC3, ZNF445, SON, TENT2, QPCTL, STING1, ALDH18A1, MCM4, ZNF143, CDCA5, BTBD1, DDX23, ERLIN1, CDK7, SMARCE1, NUP93, UFL1, CASP8AP2, CTSB, WDR12, AIMP1, PRKAA1, MATR3, PAK2, SCAI, HNRNPA0, XPC, MDN1, METTL15, CDCA2, STAT1, RREB1, FIBP, DCD, GNB2, EXOSC2, CENPB, SDF4, EPC1, TMEM43, SNRPB, GNA13, UTP15, SMARCA4, SDE2, PEX14, PRCC, PDS5B, MSH6, SRSF11, UNG, ESS2, SLC25A20, USP48, SGO2, KRT2, ATP2A2, ZFPM2, FOXM1, UHRF1, BRD9, LARP1, KRT9, FHL1, DEDD, SMARCA2, YTHDF2, IDH3A, SFXN1, TOPBP1, EIF5B, MAD2L1, VAPB, MED17, ZNF451, ZNF664, CASP3, SLC25A3, KEAP1, SNRPA1, RUVBL1, MCM3AP, COPE, PICALM, USP42, ORC3, ZWINT, EXOSC9, SLC1A5, UQCRC1, RPL3, RBM5, HTATSF1, ORC6, UBR5, MTX3, RXRA, PSMA8, SLC25A28, ACTB, RRP1B, SLC25A46, CERK, MALSU1, MAZ, ARMC10, TAF4, LBR, INCENP, TUBG2, ADD1, RAI1, SAP30BP, TADA2B, DECR1, B3GAT3, EIF3H, CTPS1, CHEK1, PRIM2, PPARG, SMNDC1, TNRC6A, PTBP3, ALDOA, TNPO1, ZNF446, ATF7IP, TONSL, SART3, PMPCB, BAZ1B, DDX10, PTBP1, MFAP1, MRM3, CD2BP2, C1orf174, PSPC1, DNTTIP1, CENPO, AP5Z1, AIFM1, SF3B1, TBL1XR1, HIVEP1, MYO18A, EDC3, EEF2, SRPRB, CDCA8, RAD51D, NOP2, MORC3, DDX3X, EP400, AASDHPPT, PURB, RPS6, TAF1, ZNF292, ZNF335, ITPR3, DDX21, PEX11B, CBX2, RPS27, CBLL1, ZNF146, LSM11, ZZZ3, LPCAT1, FRG1, ALKBH2, ARHGAP11A, SEPTIN9, ALDH3A2, SNRNP70, SP100, CWC15, SLC25A4, TREX1, RPSA, NSD2, NOLC1, CD44, INTS5, USP34, TEX10, ZFP91, PEAK1, CSPG4, ILKAP, EED, PALB2, SAMD1, GNL2, MRPL28, TMEM33, SP3, SMARCC1, ZNF383, SPIN1, TCF7L2, MTPAP, ZMYND11, NCOA5, DSC1, LEO1, RMI1, ALX1, FLII, PMS2, DPM1, CWC27, CCT6A, MYH10, CASP14, SLC25A32, WDR70, BCL7C, UBE3A, TRAP1, KIAA2013, BTAF1, SERBP1, GSPT2, FANCI, PCGF5, TAF1D, TBX3, ITM2C, EIF3D, API5, DNAJB11, SP2, SNRPD3, DOCK7, TRMT10C, LIMCH1, MBD2, SENP3, NES, DOT1L, SNF8, RPS6KA1, UMPS, CCDC50, RPL19, SMC1A, NDUFA9, TUBGCP2, KLF5, PGAM5, GPATCH4, HNRNPH1, RCOR3, RBM25, SVIL, PHF14, ATP5F1A, SPG7, DHX37, P3H1, S100A8, GDAP1, AIMP2, DBT, RNF168, ZFP1, AQR, ARPC2, CDYL, EIF4E2, GNL3L, CSTF3, PPP1R10, POLR3D, IKBIP, SUCLA2, CTBP1, NBN, CLPX, MAGED2, NFYC, DHRS7B, GEMIN4, HOXD9, RRP7A, HCFC1, AHDC1, ACTR2, DHX16, ERGIC1, RBM17, CNN3, RNMT, ARNT, BARD1, SYNM, UTP14A, RSF1, E2F6, LYPLAL1, BOP1, RRP8, SP1, NKTR, PRRX1, BCAP31, STRBP, NUP98, TRIM24, SNX6, WBP11, WDR76, INTS10, EIF4A2, DDX51, HDAC1, LSG1, NUBP1, AURKB, MACROH2A1, SALL1, HNRNPUL2, H3-3B, NAT10, TIMM44, GNAS, MED13, HOXB13, NSMCE4A, NKX2-5, KAT8, CDC16, PHAX, TOR1A, GLUD1, PARP1, SMARCA5, ANAPC1, TOR1AIP1, OCIAD1, TFIP11, MCM3, KRT5, NR2C2, GLE1, RASSF1, ING5, CLPB, TFB2M, LAS1L, NAMPT, ATP5F1C, SLC25A40, RTF2, PSMD12, GALNT1, MACF1, TFPT, LARP4, GSK3A, SLC25A29, CPEB4, DHX9, PRPF8
